Paper: PMC9984430
Gene lists read by software from the paper's tables and supplementary files (Rummagene). Names were converted to human gene symbols, whatever the organism studied; row order is not kept.

Column: 41418_2022_1077_MOESM6_ESM.xlsx-WT_vs_TA-TF; 41418_2022_1077_MOESM6_ESM.xlsx-TD_vs_TA-TF; 41418_2022_1077_MOESM6_ESM.xlsx-TD_vs_WT-TF
Caption: simultaneously increase the gene expressions of lipid catabolism and anabolism during beige adipocyte development [30–3**2**]  Table S2
Genes (164): FOXP2 CUX1 MYBL2 ZIC3 KLF4 MITF SRY GFI1B SALL1 SOX17 NFE2L2 TP63 JUN GLI1 SMAD1 TEAD4 NR3C1 ETV2 PPARD YY1 TCF7L2 GABPA E2F1 GBX2 SOX9 RUNX1 AHR HOXD13 STAT1 SMAD3 CLOCK TET1 FOXM1 POU3F1 DACH1 FOXA1 BCL6 RARB DLX4 FOXA2 CEBPB MYB FLI1 STAT3 BCL11B FOXO3 TCF7 CEBPD RXRA NR0B1 SOX2 HOXA2 ERG E4F1 PBX1 CRX GATA4 ESR2 MEF2A WT1 KLF5 CREM CTCF TCF3 PRDM14 MEIS1 ZFX ZNF274 ZNF652 CEBPA KLF2 SMAD4 SETDB1 THAP11 PDX1 ELF5 ETS1 JUND MNX1 AR TBP FOXP1 SREBF1 TCF21 ZNF263 MYBL1 ELF1 GATA1 TAL1 GATA3 POU3F2 CREB1 NR1H3 E2F4 TFEB NFIB SPI1 FOXP3 BACH1 EGR1 KDM5B ARNT RARG RBPJ STAT5A TFAP2C MTF2 ELK1 NEUROD2 NR1I2 SOX11 THRA DMRT1 ESRRB STAT4 RUNX2 ESR1 MYC FOXO1 ATF3 TCF4 HNF4A ETS2 EOMES HIF1A OLIG2 TFAP2A HOXB4 POU5F1 PRDM16 PPARG REST IRF1 TBX5 GATA6 RARA ZNF217 CDX2 GRHL2 KLF1 RELA SALL4 GATA2 PAX6 HOXC9 MYCN TBX3 TP53 NR4A2 VDR E2F7 STAT6 SREBF2 PRDM5 ZFP42 ELK3 MECOM SRF IRF8 LYL1 NANOG HSF1 HOXB7 IKZF1
